Paper: PMC9780392
Source: Rummagene, which extracts columns of genes from supplementary tables. Genes are given as human symbols even where the study used another organism, and not in the table's order.

Column: fnut-09-1058173.nxml--Water_matrix_coordinates_WAMACs
Genes (8): C12orf57 C2 C3 C4A C5 C6 C7 C9
